Gene lists read by software from the paper's tables and supplementary files (Rummagene). Names were converted to human gene symbols, whatever the organism studied; row order is not kept.

Genes (94): ABCB1, ABL1, ABL2, ACHE, ADRA1A, ADRA1B, ADRA1D, ADRA2A, ADRA2C, ADRB1, ADRB2, ADRB3, ALK, AVPR1A, AVPR1B, BCHE, BIRC3, BLK, BRAF, BTK, CDK19, CDK4, CDK6, CHRM4, CLK1, CLK4, CSF1R, DDR1, DDR2, DHCR7, DPP4, DRD1, DRD2, DRD3, DRD4, DRD5, EHMT2, EPHA8, F3, FGFR3, FGR, FLT3, FRK, GAK, HIPK4, HRH3, HSP90AB1, HTR1A, HTR2A, HTR7, IGF1R, IRAK1, KCNH2, KCNN1, KCNN2, KCNN3, KDR, KIT, LYN, MAOA, MAP3K20, MAPK10, MAPK8, MAPK9, MELK, MTOR, NEK2, OPRD1, OPRK1, OPRM1, PDE1A, PDGFRA, PDGFRB, PIM1, PIM2, PIP4K2C, PLK1, PLK4, RAF1, RBBP9, SIGMAR1, SLC47A1, SLC47A2, SLC6A2, SLC6A3, SLC6A4, SRC, STK17A, SYK, TBXA2R, TBXAS1, TNNI3K, TYK2, XIAP
Column: pone.0318838.s002.xlsx-Sheet1-Neferine_genes

Genes (56): ABCB1, ADRA1B, ADRA1D, ADRA2A, ADRA2C, ADRB1, BCHE, BIRC3, BLK, BRAF, BTK, CDK4, CDK6, CHRM4, CSF1R, DDR1, DDR2, DHCR7, DPP4, DRD4, DRD5, EHMT2, EPHA8, F3, FGFR3, FGR, FLT3, FRK, GAK, HSP90AB1, HTR2A, IGF1R, KCNH2, KCNN3, KDR, LYN, MAPK8, MAPK9, OPRD1, PDE1A, PDGFRA, PDGFRB, PIM1, PIM2, PIP4K2C, PLK1, PLK4, RBBP9, SLC47A1, SLC6A2, STK17A, SYK, TBXA2R, TBXAS1, TYK2, XIAP
Column: pone.0318838.s003.xlsx-Sheet1-Intersection_genes; pone.0318838.s004.xlsx-Sheet1-group

Paper: PMC11940423
